Paper: PMC5662826
Source: Rummagene, which extracts columns of genes from supplementary tables. Genes are given as human symbols even where the study used another organism, and not in the table's order.

Column: JAMC2017-3037651.nxml--Sample
Caption: C TD As concentrations in analysed water samples (**Table 1**)  Concentration of total-dissolved As in water samples (μg L−1, average ± SD, n = 3 parallel samples)F1F2F3F4F5F6F7F8F9F10F11F12F13F14F15F16F17F18F19F20
Genes (11): ATP5PF F10 F11 F12 F2 F3 F5 F7 F8 F9 MAMLD1
